Paper: PMC5704066
Source: Rummagene, which extracts columns of genes from supplementary tables. Genes are given as human symbols even where the study used another organism, and not in the table's order.

Column: mmc1.docx-0-Target_Gene
Caption: Supplementary material
Genes (24): ASCL1, BMP7, DIO2, DIO3, FRZB, GAPDH, GFAP, JUN, MAP2, MBP, MYT1, NKX2-1, NKX2-2, NKX6-2, OLIG1, OLIG2, PAX6, PLP1, SFRP1, SFRP2, SOX10, TGFB3, THRB, TP53
